Gene lists read by software from the paper's tables and supplementary files (Rummagene). Names were converted to human gene symbols, whatever the organism studied; row order is not kept.

Genes (566): PPM1N, MAP1LC3B2, PIM1, PRDM12, HOXD13, GIT2, WDR91, RFC5, GLTPD2, DCT, MCM7, SLC15A4, CYP2S1, DPT, FTH1, FGF14, PSMD3, RDH10, DSCAML1, H4C9, TM2D2, NME4, LTK, MKS1, NUDT17, TSEN34, SPSB2, MBOAT4, FKBPL, MAD2L1BP, TRNAU1AP, CLEC4D, EYA1, PHEX, MCM4, SLC35B2, ADAM11, SLC38A6, PLA2G2D, CWC25, TMEM31, ELFN1, SSRP1, PTGDS, RPL22L1, EFCAB5, KIAA0319, CDC25B, KLRF2, APC2, PROKR1, APEX1, MAPK7, SQOR, RPL39L, SYBU, COPG1, MAGED1, SNRPA1, RDM1, UNG, RBM24, UTP14A, ARMC12, PROS1, GRIP1, RILP, ASPRV1, ALOX15B, PRTN3, ILF2, ANKRD39, RFC4, CYP3A43, NME1-NME2, TLCD1, PSMD2, VSTM1, PBDC1, UTP6, KEL, GLA, CDC6, FANCG, CHI3L1, TUBB, WDR46, TPT1, CHCT1, GDF15, FAH, ZNF90, CSTB, PARN, TEX30, FBF1, PPP4C, SPINK2, RFC2, TSPAN6, LEPROTL1, SMS, SLC61A1, OLFM2, CADM2, QPCT, HRH4, ITPKA, DCST2, SLC1A5, APOH, SRPX2, FTL, HTR6, LEMD1, FAM131A, GSR, SDF2, POLR2H, ARMCX2, GYS2, GPR179, TNMD, MAEL, MMP8, VPREB3, APEX2, SLC35A2, RCC1, SYCE2, TONSL, CLN3, OAZ3, TDRD3, EIF4A3, CHGB, HOXC11, XRCC6, LIPC, NELFE, RPL23A, HES7, KRT18, ABCC8, PGA5, ZIC4, PIR, COPZ2, BLOC1S3, ALDH3A1, YBX3, CRB1, SMIM47, LETM2, PCDHA1, LNP1, NOP56, MLX, SETD6, POGLUT2, TFAP2A, DQX1, MMP3, RPL4, OR13J1, C8G, CIAO1, LYSET, RPL10, FCGR2B, RNPEP, S100A8, TRIP10, SULT1E1, KCNV1, UROC1, STK26, ART5, CPLX4, PVR, NCR2, FCRLB, AREG, HMGA1, TEX15, SDS, LRRC63, IRF7, BABAM2, POLD3, DAXX, C1orf174, OTUB2, CCL22, ACTRT3, CDH22, OLFM4, MYBPC2, TGM3, INO80C, GUCA1C, ARMH1, DDX27, CHRNA10, LDAF1, SACK1E, ACAT2, SMPDL3B, CTRB2, HMCES, STK39, QPRT, MRGBP, CCHCR1, BRME1, FAT3, TIMCC, DEDD2, CAMKMT, TRPC5OS, CYP2D6, FBXW10B, PDCD2L, PRSS27, DKC1, POU2AF3, LRFN5, ANXA2R, BPIFB1, PLP1, MRPS23, TMEM100, GTF2E2, ALX1, AHSA1, IPO4, ABCG8, ANKK1, PDE1A, RASL11A, PIP5KL1, EIF1AD, PTPRO, TMEM150A, CCL20, ZNF93, IGF2BP3, HPS3, GGTLC2, SLC35F2, LOX, UBE2Z, MINAR1, CHURC1-FNTB, PLPP5, TPTE2, UGT2B10, YPEL4, SLC25A43, SOHLH2, CDCA7, ADAMDEC1, MED17, MOBP, ALOXE3, DAND5, NUP85, TMEM253, PHF23, SSTR1, GPR27, DBI, SP8, C9, SKA3, ST18, ESPL1, ESR2, OSGIN2, GTF2H1, MORF4L2, POLR1C, RIC8A, LURAP1L, OPRD1, SKP2, CCDC169-SOHLH2, DSG1, CHEK1, MXD1, SLC25A21, MYO1G, H2AC17, MSTN, ZNF391, HAS3, RHO, SLIT1, CDCA5, EVX2, EZHIP, CARS1, CYP2C9, ERCC5, KHDC4, ANK2, CD40LG, ZCCHC12, LVRN, IGF2BP2, IL36R, C9orf57, PWWP3B, GJC2, TAF1D, NT5C3B, NCR3, PCID2, DSC3, CLMP, TSTD3P, MID1IP1, GATM, ARMCX6, TSLIG3C, TTC9C, PNRC1, INTS10, RETN, RHOV, NPIPB6, ELL3, CCNE1, TAFA1, ASIC1, CORO1B, PPP2CB, SLC10A3, HAPSTR2, TINCR, DEPDC7, CACNA2D2, SYTL4, PITRM1, SAT2, RTTN, CHRNA7, CDK7, NIT1, SPDEF, CCT3, IL20RA, OTOG, PLP2, BIVM-ERCC5, EIF2B4, JMJD6, DXO, WWOX, PSMB5, RPL30, PCGF1, HROB, RPL23, OSBPL11, GRN, ANKRD33, RPL3L, RINL, SYCP2L, MT2A, PRSS3, PIWIL2, GPRC5A, PGAP2, CLDN15, ZNF695, IL27RA, NEK5, NLGN3, PRPH, POU4F1, ZNF615, COXFA4L3, PPIL6, TPK1, NCMAP, GALK1, LAPTM4B, C8orf48, CDC16, SNRPC, UPP2, BLVRB, OSCAR, TSPAN12, CCNA1, TFIP11, PIP4P1, MTFR2, PHF24, EIF2B2, DCHS2, NLRP9, TRIM27, CPAMD8, CCNB1, UFSP1, STPG2, CFAP299, LRFN1, VPS25, TAFA4, SLC7A11, GLT1D1, DRC5, RPL7, TPBGL, DBX2, POM121L2, ASIC4, TSPYL2, CEBPB, GATA4, PRDX6, UQCRHL, SLC9A9, AAMP, GPC6, KCNMB2, WNT2B, HIF3A, NKPD1, FAAP24, PLSCR2, CEP43, SHISA2, TRIP6, LGALS12, RIPK2, CLEC10A, NFE2, STAT4, CACNA1F, DLK2, IGSF23, POLR2F, NSG2, SOX2, CHEK2, SLC39A2, NRBP1, APOA2, CD101, FRG2C, CCDC127, FCAR, ADCY10, ADAM7, RNF112, CCT6A, IFI27L2, MRPL18, ALAS2, FZD2, G6PD, CACNA2D1, CCT2, EPHA8, HTATIP2, IFT52, CIB1, KLHL31, PLIN3, ANKRD13A, TRIM16, ENPP1, GMCL1, SDCBP, SULT1B1, ZPR1, ENKUR, SLC7A7, CDC45, PAGE4, OSGEP, LY6G5C, TFPI, SLC25A52, GEMIN2, PCDHA4, TEKT5, SRD5A2, SRSF12, PRDM8, PRSS12, PHGDH, DDX39A, NIPAL4, COL28A1, SDR9C7, BBOF1, HNF4G, SLC26A11, PSORS1C1, AP2M1, RPS12, TBC1D26, ABHD4, HSPB1, RPL19, TXNRD1, KCND2, RNF149, RPUSD4, MT1X, SOX3, GPR19, GLRX, ABCG5, EPHA5, PSD2, SHOX2, ZNF486, VEGFD, FOXE3, DMBT1, ROM1, CACNA1G, RNASE3, AGBL1, SLAMF8, S100A12, IL11, SIRT2, HAMP, CCDC74A, DUSP12, PCDHA3, TCP11, CLIC1, NEB, NLRP2B, TMEM164, WNK4, GPM6A, RPS10-NUDT3, AP4M1, LCT, LIPJ, SLC25A37, GSG1, RGSL1, SLC8B1, TCP1, EIF2B1, SMPD2, ZC3H7A, RHBDD3, UBL4A, TLX1, BCL2A1, EIF3I, CATSPERG, POP1, TRIP13
Column: NIHMS1759641-supplement-Supplementary_Tables.xlsx-Supplementary_Table_3_UP_genes-ENSEMBL
Caption: JHRCC12, such as the KRAS transcriptional signature and the PTEN-loss transcriptional signature (Fig. 1f, **Supplementary Table 1**)

Genes (569): SHISA2, PTGDS, GLRX, RFC4, PSD2, TCP1, LCT, OPRD1, OSGEP, ZNF695, RPL4, DRC5, TSPYL2, ALX1, ANKK1, TRIM27, SULT1E1, EIF4A3, ZNF391, WDR46, SKA3, IGSF23, ADAM11, EPHA5, GPC6, RNPEP, TM2D2, DAND5, TMEM100, PPIL6, CEBPB, MAEL, PHEX, DLK2, NFE2, ABHD4, CSTB, KCND2, SAT2, EIF2B2, NCMAP, SRD5A2, MYBPC2, DEPDC7, CCT6A, OSBPL11, ANK2, PNRC1, TNMD, LAPTM4B, TRNAU1AP, PIP4P1, NUP85, PCDHA1, PSMB5, EVX2, RNASE3, DQX1, DBI, RNF112, KCNV1, GTF2E2, STK26, YBX3, SLC15A4, UNG, SDCBP, GIT2, WWOX, IGF2BP2, LETM2, SSTR1, POP1, GLA, TPBGL, QPCT, PROKR1, DMBT1, APOH, FAM131A, MAPK7, CCT3, SLC1A5, PRSS3, OSCAR, CTRB2, MT2A, BLOC1S3, ARMH1, JMJD6, ZPR1, GALK1, RPL30, APC2, BPIFB1, ANKRD39, HIF3A, C1orf174, CCNE1, MORF4L2, RFC2, ASPRV1, EIF2B1, TSPAN12, FKBPL, RILP, XRCC6, GPR19, GGTLC2, PBDC1, ADAM7, TRIP10, NUDT17, LGALS12, G6PD, PRDX6, BBOF1, FZD2, TAFA1, BABAM2, C8G, TRIP13, SACK1E, NCR2, ZNF615, TFAP2A, LURAP1L, GRN, ARMCX2, CYP2S1, SMS, PLP2, OR13J1, SULT1B1, NELFE, TLCD1, PHGDH, MRGBP, TEX15, TDRD3, AP2M1, GSG1, S100A8, VEGFD, EFCAB5, DBX2, TAF1D, IL11, C9orf57, HMGA1, PSORS1C1, PTPRO, BLVRB, SLIT1, TSLIG3C, SETD6, LOC107987478, SYCE2, HNF4G, DEDD2, CACNA1F, INO80C, VPS25, HTR6, STAT4, PPP2CB, GPRC5A, LY6G5C, CCT2, DUSP12, CRB1, PIWIL2, LYSET, FBF1, NME4, DAXX, TRIM16, ZNF93, CLEC4D, SLC35B2, TSEN34, ARMC12, IRF7, CLN3, NSG2, KHDC4, UTP14A, HROB, TGM3, SDF2, SMPD2, POLR2F, FAAP24, CYP2D6, SIRT2, GPR179, LOC107987479, LEPROTL1, EIF1AD, CCDC74A, NOP56, ADCY10, OSGIN2, HOXC11, RDH10, TFPI, CDC6, DPT, TCP11, KRT18, CDC25B, MAP1LC3B2, SLC25A52, LRFN5, SLC25A43, STPG2, NEB, SOX3, CDC45, DCST2, POGLUT2, CHI3L1, FTL, UBL4A, SPDEF, PPM1N, CD101, RCC1, CHURC1-FNTB, ANKRD33, PPP4C, RHO, SMPDL3B, MKS1, CCNB1, CDH22, ACTRT3, DXO, CACNA1G, HAMP, FOXE3, ASIC4, NME1-NME2, NPIPB6, OAZ3, RHOV, EZHIP, CDK7, CHRNA7, POLR1C, IL36R, IGF2BP3, RPL3L, LEMD1, S100A12, PIP5KL1, RFC5, SPSB2, ST18, FAH, CORO1B, CPLX4, MMP8, TLX1, ARMCX6, SQOR, RASL11A, MXD1, OLFM4, PRSS12, DDX39A, IPO4, CHCT1, RIPK2, ELL3, TEX30, RIC8A, PRPH, CLMP, UTP6, PDE1A, TBC1D7-LOC100130357, CYP2C9, LDAF1, SLC38A6, CD40LG, TXNRD1, ZCCHC12, TMEM150A, TPTE2, SLAMF8, PITRM1, HRH4, RPS10-NUDT3, PSMD3, PCID2, APEX2, CDCA7, APEX1, POU4F1, PRDM8, RETN, SLC7A7, CFAP299, CCDC169-SOHLH2, QPRT, OLFM2, SYCP2L, PRDM12, CYP3A43, RDM1, TBC1D7, MYO1G, GTF2H1, ENKUR, CHGB, GUCA1C, ELFN1, CATSPERG, RINL, ZNF90, ROM1, SLC8B1, VPREB3, DDX27, HSPB1, FCAR, ESR2, EPHA8, MCM4, SNRPC, NEK5, UROC1, PSMD2, MCM7, AHSA1, MBOAT4, CHEK1, FBXW10B, KLHL31, TINCR, WDR91, GPR27, ILF2, AREG, MAGED1, DSCAML1, ALDH3A1, GLT1D1, PLP1, SLC35F2, C8orf48, HOXD13, H2AC17, EIF2B4, PAGE4, SLC35A2, PLA2G2D, FCGR2B, SLC9A9, ABCG5, ERCC5, PHF23, KLRF2, CIAO1, PHF24, SDS, GLTPD2, RHBDD3, CADM2, UBE2Z, GEMIN2, RPUSD4, SHOX2, MTFR2, UGT2B10, KIAA0319, ALAS2, DSG1, NKPD1, ADAMDEC1, CARS1, AAMP, ZC3H7A, FTH1, CLIC1, SYTL4, INTS10, NCR3, SYBU, CCL22, SP8, LIPJ, NIPAL4, IL20RA, GATM, UQCRHL, PLSCR2, ANKRD13A, TRPC5OS, CPAMD8, COPZ2, RPL19, TPT1, TSPAN6, TMEM31, COPG1, CLDN15, SMIM40, ALOXE3, PGA5, LNP1, OTOG, PRTN3, PCDHA4, FGF14, DCHS2, WNT2B, NLRP9, RNF149, PCDHA3, CHEK2, KCNMB2, CIB1, TRIP6, POU2AF3, MINAR1, BRME1, NRBP1, HAS3, APOA2, ALOX15B, MLX, SRSF12, VSTM1, DKC1, C9, MMP3, HPS3, NIT1, TPK1, CCHCR1, MRPL18, UFSP1, PDCD2L, SLC61A1, TBC1D26, SOX2, RPL23, BIVM-ERCC5, RPL39L, MOBP, TIMCC, ACAT2, MSTN, GPM6A, TMEM253, WNK4, ABCC8, AGBL1, PVR, GMCL1, SRPX2, SLC39A2, POLR2H, TSTD3P, RPL22L1, MAD2L1BP, ITPKA, ZNF486, PRSS27, SLC7A11, SDR9C7, RTTN, HES7, MRPS23, LRRC63, TFIP11, SKP2, ENPP1, COL28A1, POLD3, RGSL1, SLC10A3, LOX, TAFA4, EYA1, LIPC, GJC2, PIM1, HMCES, CLEC10A, KEL, TUBB, FCRLB, GSR, SNRPA1, HTATIP2, RPL23A, IL27RA, UPP2, LVRN, MT1X, PROS1, SSRP1, FANCG, AP4M1, CDC16, RPL10, EIF3I, ASIC1, DCT, IFT52, CCL20, SLC25A37, NT5C3B, FRG2C, H4C9, CACNA2D1, PIR, PCGF1, GATA4, ANXA2R, SOHLH2, ABCG8, GRIP1, PLPP5, OTUB2, CCDC127, CEP43, TTC9C, LRFN1, CDCA5, IFI27L2, MID1IP1, CACNA2D2, PGAP2, NLRP2B, SPINK2, GYS2, TONSL, PWWP3B, RPL7, RBM24, STK39, COXFA4L3, ART5, TMEM164, GDF15, DSC3, CAMKMT, POM121L2, CCNA1, RPS12, SLC26A11, TEKT5, PLIN3, FAT3, NLGN3, YPEL4, ESPL1, ZIC4, CHRNA10, SLC25A21, BCL2A1, MED17, CWC25, LTK, PARN
Column: NIHMS1759641-supplement-Supplementary_Tables.xlsx-Supplementary_Table_3_UP_genes-SYMBOL
Caption: JHRCC12, such as the KRAS transcriptional signature and the PTEN-loss transcriptional signature (Fig. 1f, **Supplementary Table 1**)

Genes (961): MAP3K1, PDE6B, ADCY8, SWT1, SLC22A7, TGFA, PLPP4, PTCHD4, SYNE2, NRN1, ARL10, PAM, ZNG1B, GGTLC3, HCAR1, IBA57, FGF9, SLC45A4, OR2C1, ZNF285, SLC2A12, ZFP28, FRMD1, NRIP3, TRPV4, BSND, GNB5, OXCT1, MTURN, PHKB, ZNF618, ACLY, SLC49A3, ZNF606, ZNF778, FER1L5, TMPRSS11D, DBNDD2, SHISA9, CLDN8, PI3, FRMPD2, CLDN19, RNF208, TF, NECAB1, MLNR, PPP1R1B, ANKRD9, KCNJ10, FLRT1, ZNF667, TCEAL2, AGTPBP1, CES1, MARVELD2, PVALB, PLA2G4D, IQSEC3, SALL3, CKMT1A, ZNF510, UMOD, MFSD6L, IL17RB, CDC14B, DIO3, SIGLEC15, ZNF772, LARS1, MOG, ZNF77, SMARCA5, CASZ1, ABHD2, HIGD1A, PGBD5, GLDN, KCNMB4, ARMCX4, C4BPB, RAB25, HHATL, ANKRD45, CAMSAP2, SAMD9L, HLCS, TMC4, ZNF586, GCNT4, SHISA3, ZNF790, VPS13A, KIT, FAM107B, EHD3, SEC14L6, PLCXD2, ZNF418, VWA5B1, TAOK3, LTF, GPR75, TACSTD2, FASTKD1, RAPGEF2, MAB21L4, DUSP10, SYNJ2BP, ROCK2, SMIM10L2B, DPP6, PRODH, DCLRE1A, LARP7, IHH, REG1B, MYEOV, WDR37, FOXA3, XDH, SLC1A7, SLC22A12, GRIP2, LARS2, IFFO2, ELOVL6, UNC93A, TADA2B, CLTCL1, ESRP1, FAM13B, TMPRSS3, DCAF10, SLC36A2, CPN1, DNAJC28, KLF4, TTC3, ABCB4, IGFBP3, OGDHL, BCAS1, STAC, ZFHX3, CNOT6, SLC30A2, DIO1, C14orf180, MDH1B, ZIK1, CKMT1B, ASAP2, ZNF75A, RBP4, RNF183, ALPK3, IGLON5, FAM20B, ACAN, EEF1A2, DENND4A, ALMS1, STAC2, PADI3, NPPC, ZNF223, CCDC149, NCKAP5, TTC36, SLC5A1, FLRT3, KLRG2, SOX9, ZSCAN1, PRKAA2, CA5B, MECP2, ADAMTS15, GGT6, ATP8B3, PDLIM4, PKP4, CRABP1, CYP11A1, USH1G, CHST14, SLC23A3, FNDC10, TTLL11, SIPA1L1, C10orf88, IGFL2, OPN4, BIRC6, ZNF585A, PHACTR3, SLC38A4, FAM194C, DPYSL4, EEF1AKMT2, CAMK1D, MDN1, SPATA31E1, CLSTN1, CHODL, PLEKHM3, KRT39, MUC20, SACK1B, BCO1, PCDHGB2, ZDHHC14, MED13L, OR52P1, UNC13B, GRPR, PCK1, ATP6V0E2, CD300LG, GRIN3A, NIPBL, VN1R1, ASH1L, ZNF132, STAG3, NTRK2, RHCG, CCDC138, MFSD6, FZD8, CBY2, TMPRSS6, GPATCH2, DSTYK, ACADSB, CPXM2, SPMIP2, MAN2B2, TXNDC15, LHCGR, CYSLTR2, ZNF813, NLK, KCND3, ATXN1, EYA2, CHRNA4, AP3S2, NR0B2, ARHGAP40, FANK1, SCLY, FLG, CCDC187, LRBA, VPS39, EHF, TMEM8B, PDS5B, GPT2, NMRK2, EPB41L2, IGFBP5, KCNA1, ANXA8, GOLGA6L7, ZNF664, ELAVL2, TMEM25, AOC1, AGPAT3, MSLN, CHDH, BBX, TMEM167A, GFAP, ARID4B, CMYA5, TFF2, ASIC2, SLC34A3, DBT, AASS, FAM120A, RFXAP, CRHBP, KIF5B, ST8SIA3, EPB41L4A, ASPNAT, CLEC18B, ZNF417, ZNF470, EVI5L, BOD1L1, SLC22A8, PTPRA, UBE2G2, EEIG1, GLG1, CLOCK, APELA, MS4A10, KLHL42, SLC9A4, ARHGEF12, ZNF547, ZNF79, PTER, MOSMO, KNG1, ZNF544, SLC23A1, SOCS4, CX3CL1, TRAK2, IRX1, LRRC4, GUF1, CORO2A, STUM, NEK1, NR2E1, CCDC148, FRMPD1, RGS8, WDFY3, C19orf67, NPC1L1, CENPC, PITX1, NCOA1, BACE1, GJB4, CASTOR2, SECISBP2L, SMG7, FIP1L1, PRG4, GPAT3, CLCNKB, ZNF221, MYRIP, FABP4, ZNF592, DENND11, ABCA2, CPN2, KCNJ1, OGFOD3, TMEM47, WFDC12, TGM1, ZNF233, BRD10, TRIM2, DYNLL2, NKAIN4, SATB2, ADAMTS20, RANBP6, TBC1D14, PRR15L, ADRA1A, AKT3, MUC15, REEP2, SLC12A3, SLC51A, GABRP, PLCH2, RTL1, CALB1, PFAS, ZNF852, ZNF326, MYH4, SLC26A4, CYP4F2, PPP1R1A, KIAA0232, PIAS2, TSPAN18, ANKRD17, SLC8A3, ZNF234, CDC42BPG, IVD, ZNF222, CPEB3, KAT6B, RNF24, VPS50, XPC, PCDHGA11, RABL6, AJAP1, ZNF57, BRS3, SP5, MXRA8, ORM1, HLA-G, UGT2B28, OR56B1, VEPH1, AP1S2, PGPEP1L, LRP2, ZNF665, KLK1, SARDH, KCNC4, CXCL12, CRNN, NPAS4, NMB, CD5L, ZNF229, TLCD3A, IGF2, ZNF426, NEU4, TFR2, PPP1R12A, MEF2A, SETX, SOBP, TEX13B, ZNF814, BOK, FKTN, ZNF19, TBC1D1, SLC30A8, PCDHGA3, LMBRD2, CSTF2T, CUBN, GOLGA6L2, ZNF556, APOC3, SVIL, PHF6, LCMT2, HK1, EPCIP, TOB1, RCVRN, DHX32, GARNL3, ACSL5, SCRN3, SLC34A1, ITPR2, LRFN3, LRP2BP, XYLT2, PIGR, EDA2R, DHFR2, CTSE, TMEM125, FXYD4, ACSF3, HSPA4L, ENTREP1, HEPACAM2, CNTNAP5, SYN1, BHLHE41, CPA6, AADAT, SLCO1A2, ALPI, RNF152, MMAA, EMSY, MST1, TET1, SLC25A4, MUC17, SS18, EDEM3, FETUB, DYSF, CADM3, GOLGA4, CELF4, DAPK1, ABCA3, SFXN2, TMEM174, ANGPTL3, C2orf69, MUC16, C3orf49, PPFIA1, COL17A1, FAT4, SRBD1, N4BP1, FAM114A2, MPPED2, CDH7, CRIM1, ZDHHC11B, CASP14, LIX1, KLK15, PLEKHA8, RIMKLA, TMPRSS11E, WFDC5, NCKIPSD, LRRC7, CBX7, MACF1, ZNF550, CHI3L2, SLC34A2, CR1L, OMP, THAP9, KIF1C, SPIN4, GPD1L, PARD6G, HIVEP3, TFCP2L1, TDRD1, ZNF155, HERC1, TANGO2, ZNF829, CCND1, ERVH48-1, SLC46A1, HAGHL, CTBP2, RETREG1, CCN6, AFG2A, TMPRSS11A, TMED5, PROC, RAB28, FAM170B, FZD5, CNMD, MRPL30, MYH8, ZBTB4, CRP, INSYN2B, RASGRP1, ITIH3, LRRC57, TM6SF2, SNCB, GRM4, SEMA5B, GNG7, KIAA1143, TEKTIP1, ZNF543, ZNF2, SFTPB, ZMYND11, RPTN, IGFL1, ZFP90, FADS6, STXBP5L, SLC22A13, HRG, SLC41A1, TMTC3, GLOD5, ABAT, ORM2, ATP6V0A4, KCNN1, MLEC, TRIM63, POFUT4, LRIF1, ATRX, LIN54, ARL14, PAPPA2, MTFR1L, VSTM2L, L1CAM, IKZF4, ATP8A1, NUDT6, RAP2A, CES2, PUS7L, TGM7, ZNF284, HERC2, ITIH1, AMT, MYH13, KDM3B, TPSG1, BCKDHB, KCNJ13, ZNF835, RGS6, OGA, PIGM, HP, CYP26B1, PC, APCDD1L, SLC47A2, PERM1, PPP1R36, RPRD2, ZNF750, TREH, LCOR, VAMP4, VIL1, ZCCHC14, ZNF549, ANGPTL1, CKMT2, SLC13A2, KCNK12, KMT2C, LMO4, IFNAR1, PXK, FBXO40, ZNF518A, HTT, PKLR, RCBTB1, ZKSCAN1, UBE2D4, CDKL5, ADGRF1, GABRG1, NXPE4, DNM1L, ZNF197, ODAD3, ZNF382, IFT54, RALGPS1, TMEM131L, INPP5J, NFIX, LRRC8B, LRP5, SLC30A10, CDC50A, ZNF587B, TRAPPC3L, KLB, ZNF304, TCN1, SLC12A7, SEPTIN8, ARHGEF37, DHODH, NIM1K, PCP4, GANC, PGGT1B, SCAI, ELOA2, SNX24, RAB3A, COX20, ZNF274, ZNF175, ARPIN, SETMAR, OSGEPL1, WWP2, ZNF551, PVRIG, SLC7A13, APCS, KIF13B, DTX3, PCNT, CDYL2, LRRC31, LIMCH1, DIRAS3, SLC16A5, GCGR, SLC30A9, ACVR2A, ZNF112, FTCD, SCAMP5, SLC6A19, RALYL, APOL1, PDXP, JCAD, CYP17A1, UBE3A, KCNK17, ZDHHC23, TMEM94, TRIM29, BLTP1, SOS1, TSPAN11, SBK2, SANBR, SH3RF3, ZNF211, ZNF583, ZNF134, TFAP2B, CHST3, C2CD2, MTX3, HABP4, KLK4, CLU, RANBP2, TMEM65, AKAP9, ANGPTL8, PPME1, CALCA, TUNAR, CHRDL1, ZFYVE28, PIK3C2G, PPAT, BIRC7, ST8SIA4, TTR, PCYT1B, C2, EXTL2, VPS13D, ITIH4, TGFB2, ZNF846, IQSEC1, IFITM5, TBC1D24, GTPBP8, GALNT17, SLC25A46, TUBAL3, AMD1, C3orf18, C1QTNF3, KLHDC7A, FBXO2, GLS2, ENPP5, PRELID2, ARHGAP21, ADCY6, ZNF555, BDKRB2, IVNS1ABP, PEG3, CHD6, ZC3H7B, AK9, HSD17B13, SLC4A9, ZNF749, CYP26C1, PTCD2, TCEAL3, PLAAT5, TPPP, GDPD2, KIAA1217, FXYD2, LEFTY1, BAALC, XKR7, SLC10A5, ENPEP, NEFM, THYN1, ATP1A3, GPRASP1, FA2H, ATAD3C, KIF3B, BCR, BCAP29, MTMR3, NUPR2, TRIM22, NHLRC2, C4BPA, PALS2, SNX18, EPPK1, SCG3, HSPA12A, LNPK, CLEC18A, PCDHGB6, AGL, ZNF154, METRN, PMEPA1, NEURL1, ZNF135, ZNF660, ZMAT3, TMTC2, LPGAT1, DMBX1, FAM120C, PAX8, SLC25A48, PDZRN3, AQP2, GAL3ST3, HGF, ACSM6, FDCSP, SON, CLSTN2, SLC12A4, SLC44A4, VSIG1, BMI1, NAB1, IGSF3, FBXL16, TBC1D9B, TTBK2, KBTBD12, ZNF561, ANKRD34C, IL17RE, MAP4, SVOPL, PHACTR2, B4GALNT3, ANKRD34B, TRIM50, CRPPA, CTSF, SETD2, MKRN3, TM4SF18, ZNF773, KCTD16, KCTD2, EFCAB7, PPM1E, CACNA1B, B4GALNT1, BRINP1, NOS1, FRMPD4, FBLN7, ZNF471, IGFN1, SLITRK6, WNK2, TIGD7, ZNF629, XPNPEP2, CLEC18C, PIK3R1, TMEM213, ZNF419, LYRM7, SULT4A1, PDZRN4, NACC2, ZNF671, AVPR1B, TRDMT1, CC2D2A, DIAPH1, SCAF11, GBP4, AKTIP, ZNF763, CDH6, GNPDA2, SPTAN1, PCGF5, PURA, SLC5A2, TENM2, ZNF35, SOX8, PLCL1, BMAL1, ZNF605, CCSER2, G6PC1, VTI1A, TESC, ANKS6, IGIP, KIDINS220, SPRING1, TNNI1, IPO8, RAMACL, ZNF256, BPIFA2, SMIM5, TMPRSS4, HYCC2, AQP6, KRT12, PLEKHA4, GAS2L2, LRRTM3, NT5DC3, SMPX, EPM2AIP1, KLHL3, SYT8, LHX9, SLAIN2, CP, INHA, VSTM2A, ELK4, OBSL1, SLC38A5, KCNS1, ASTN1, MFAP3L, KRT20, MACO1, NCDN, SMYD2, CRIPTO, BRINP2, NECTIN3, CEP126, SVIP, KCNK9, SLC22A9, CCDC78, ZNF461, KDM4C, ARMH3, TLL1, TERT
Column: NIHMS1759641-supplement-Supplementary_Tables.xlsx-Supplementary_Table_3_Down_gene-ENSEMBL
Caption: JHRCC12, such as the KRAS transcriptional signature and the PTEN-loss transcriptional signature (Fig. 1f, **Supplementary Table 1**)

Genes (964): ACVR2A, MAN2B2, KCNJ10, GGT6, FRMPD1, TUNAR, GRPR, ACSL5, PIGR, NTRK2, ENTREP1, CRPPA, SLC8A3, POFUT4, TRIM63, CDKL5, ZNG1B, REG1B, ZNF35, MTURN, ZNF471, MLEC, PFAS, CRABP1, TRAK2, LRRC31, B4GALNT1, ARMCX4, CHRDL1, CYP17A1, CCSER2, C1QTNF3, PLCH2, ANGPTL8, SLC38A4, ZBTB4, SMG7, ZNF112, DPP6, C19orf67, PCYT1B, ORM2, BLTP1, KLB, IPO8, SLC34A2, CBY2, TCEAL2, RTL1, TBC1D9B, PCK1, STAC2, MST1, SCAMP5, TLL1, PCNT, DENND11, PROC, RAPGEF2, TRIM29, TFAP2B, CPEB3, C3orf49, IGFL2, STAC, GLOD5, LMF1, ATP6V0A4, MRPL30, SLC41A1, TRIM2, SLC23A3, CCDC148, NMB, IRX1, LMO4, SCAI, ZNF778, KLHL42, SLC51A, ZNF417, HGF, TEKTIP1, MFSD6L, PPFIA1, CYP11A1, AQP2, SPRING1, EPPK1, GOLGA6L2, KIF3B, TPSG1, OGDHL, SLAIN2, ZNF835, MTFR1L, FBXL16, LHX9, ENPEP, HLCS, OPN4, AFG2A, NOS1, CYP26B1, NCDN, PRKAA2, PTCD2, TRAPPC3L, PPP1R1B, FAM120A, CYP26C1, CXCL12, PPM1E, ZNF664-RFLNA, TMEM94, TF, MKRN3, ZNF197, SETMAR, DIO3, EHF, BCR, CDH7, BPIFA2, SIGLEC15, CHST14, VEPH1, PARD6G, SLC25A4, NCKAP5, PDE6B, PRELID2, AADAT, AVPR1B, ZNF461, ITIH4, VPS13A, PVALB, NXPE4, RAP2A, ZNF585A, TIGD7, ZNF543, ZNF175, ZNF814, FASTKD1, SLC46A1, GFAP, TMEM131L, NEFM, SLC7A13, PKLR, INHA, ZNF285, SBK2, MUC16, LYRM7, ZNF750, CRP, FLG, SLC34A1, OR56B1, ALPK3, LRFN3, SLC23A1, EPCIP, ROCK2, CDC50A, KCND3, ABCA2, NCOA1, GNPDA2, KAT6B, MFAP3L, SMIM5, SLC12A3, NACC2, BIRC7, ABCB4, ABCA3, GANC, ZNF382, DCLRE1A, ZNF592, CR1L, PERM1, SLC4A9, PCDHGB6, C4BPA, EEIG1, GBP4, LRRC4, SLC5A2, KCNMB4, SYN1, ACSF3, RFLNA, SLCO1A2, EPM2AIP1, KIT, CLEC18B, PLA2G4D, KCNJ1, CRIM1, MLNR, ZNF418, ZNF79, SPATA31E1, CX3CL1, LRRC7, HEPACAM2, HRG, HCAR1, ARL14, APCDD1L, TXNDC15, HYCC2, SMIM10L2B, AP1S2, MACF1, CUBN, TERT, IGFBP5, PPP1R36, HSD17B13, ZNF660-ZNF197, RIMKLA, GAL3ST3, SLC9A4, CHODL, ZNF132, IGF2, FAM170B, SNX24, ZNF829, RALGPS1, ADRA1A, FABP4, ZNF229, ATP1A3, AP3S2, XDH, SLC22A12, SULT4A1, LNPK, ZNF667, SCAF11, CRIPTO, ZNF629, MYEOV, VAMP4, BCAP29, CCN6, SON, FRMD1, CALB1, CES1, GPRASP1, ELOA2, XKR7, BRS3, SIPA1L1, DYNLL2, RETREG1, NPPC, AOC1, MPPED2, SVOPL, KCNA1, CLDN8, TGFA, ANKRD17, CPXM2, GABRP, BCKDHB, GLS2, PHF6, CLEC18C, KIF5B, TMTC2, ASTN1, CASP14, ZNF660, SEPTIN8, B4GALNT3, GPR75, TLCD3A, CENPC, TM4SF18, TUBAL3, RPRD2, KDM4C, CCDC78, ZNF852, ATP6V0E2, PCDHGA3, KRT12, TMEM47, NEURL1, ZNF664, MED13L, ARID4B, SLC30A2, N4BP1, SOS1, PAPPA2, HSPA4L, SMPX, ST8SIA3, PURA, MSLN, VPS39, HIVEP3, KNG1, VN1R1, SVIL, AMT, KCNS1, TBC1D1, KRT39, NPC1L1, TTBK2, CASTOR2, NKAIN4, RGS6, KLK4, OSGEPL1, ADGRF1, SMYD2, ZDHHC23, METRN, CHI3L2, UNC93A, TMED5, PIK3R1, IVD, WFDC12, OMP, GPATCH2, TTC3, TSPAN11, MYH13, IGLON5, FZD5, CKMT1A, SANBR, USH1G, MDH1B, PHACTR3, MUC15, FTCD, HTT, IQSEC3, VSTM2L, ELOVL6, NUPR2, PCDHGA11, INPP5J, LIX1, SMARCA5, ZNF510, TAOK3, LPGAT1, MARVELD2, ZNF419, APELA, DAPK1, CEP126, SRBD1, LRP2, FAM13B, HLA-G, EEF1AKMT2, WFDC5, LRP5, MUC17, GABRG1, TMPRSS11D, ZNF326, WWP2, CKMT1B, PKP4, AQP6, LIN54, DHX32, ZNF773, PDLIM4, IVNS1ABP, C2CD2, IFITM5, IGFBP3, GOLGA6L7, TGFB2, RFXAP, ANGPTL3, ZNF426, ZNF772, PLEKHM3, DENND4A, GARNL3, CADM3, SH3RF3, BHLHE41, LTF, MTMR3, BBX, ZNF790, AJAP1, ARHGEF37, IL17RE, RAB25, IFFO2, PRR15L, OBSL1, GTPBP8, SYT8, ITPR2, TGM7, TOB1, INSYN2B, ZNF749, TBC1D24, BRINP1, FDCSP, AGTPBP1, SLC10A5, MEF2A, CACNA1B, TRDMT1, ZNF77, ZNF561, CHRNA4, ADCY8, PCP4, SLC16A5, NEU4, SACK1B, ATRX, KCNK12, THAP9, NECTIN3, MOG, COL17A1, TPPP, CLSTN2, CCND1, RCBTB1, SCLY, SLC1A7, ZNF284, LRIF1, MXRA8, KDM3B, FAM194C, EEF1A2, UBE2D4, ELK4, VWA5B1, MYH8, SLC34A3, APCS, KIF13B, ATAD3C, FAM114A2, KCTD16, SYNJ2BP, SLC12A4, SOX9, ZNF2, AK9, FAT4, DNM1L, XPC, CRNN, GLDN, PHKB, TADA2B, PIK3C2G, PITX1, CHDH, MDN1, TTC36, EVI5L, RABL6, KCNN1, GPAT3, PDS5B, TSPAN18, SHISA9, PIAS2, VSIG1, SAMD9L, SFTPB, LARP7, WDR37, KLK15, BCAS1, DBT, CDH6, FETUB, FADS6, GCNT4, TBC1D14, CTBP2, PC, TMC4, CMYA5, KCNK17, ST8SIA4, ZNF549, OGFOD3, L1CAM, GLG1, PRG4, NR0B2, FRMPD4, TANGO2, FGF9, ZNF134, EXTL2, CYP4F2, NT5DC3, LRRC8B, ABHD2, ZNF555, THYN1, BMI1, TCEAL3, HHATL, SYNE2, TMPRSS4, TMEM167A, MUC20, RAB28, BCO1, DNAJC28, GUF1, ASH1L, IKZF4, TACSTD2, C2orf69, ABAT, CD300LG, RNF24, EPB41L2, ZNF556, ADAMTS20, RASGRP1, TEX13B, TESC, SLC25A48, TMPRSS11E, CD5L, ZNF223, CC2D2A, AKT3, TRPV4, SHISA3, KLHDC7A, MAP4, AGPAT3, CDC14B, IHH, KLRG2, AGL, LOC101929773, VTI1A, GRIN3A, PPAT, ZNF233, OR2C1, XYLT2, SOCS4, ZNF57, NR2E1, SLC22A9, ZNF551, EMSY, RGS8, SNX18, SLC6A19, TCN1, ZNF155, PLCXD2, FNDC10, NECAB1, FXYD2, LARS2, FAM20B, RNF183, LRBA, NMRK2, ZMAT3, VPS50, ACLY, BOK, BACE1, IFT54, CKMT2, SLC12A7, IL17RB, MECP2, AASS, PXK, TENM2, KIAA1143, NUDT6, CLEC18A, ARHGAP21, HIGD1A, CPA6, CAMK1D, C4BPB, WNK2, ZNF19, PGGT1B, HSPA12A, TFR2, CYSLTR2, GPD1L, FA2H, ARHGEF12, FBLN7, TRIM50, AMD1, PDZRN3, SLC25A46, RANBP2, EDEM3, ZNF583, PPME1, SEMA5B, DIAPH1, RALYL, SLC36A2, NRN1, KBTBD12, UGT2B28, ORM1, STXBP5L, GAS2L2, ESRP1, SLC30A8, ZNF813, SCRN3, LRRC57, RAB3A, SFXN2, TMEM25, HABP4, ZNF618, ZNF606, SARDH, PUS7L, FKTN, GCGR, TTLL11, TMTC3, G6PC1, ZNF304, RHCG, DBNDD2, DHODH, ELAVL2, NRIP3, TRIM22, CCDC138, LOC102724197, SLC26A4, ATP8B3, OXCT1, ZNF221, ANKRD34B, ZNF665, IFNAR1, SETX, PLEKHA8, ZNF256, FLRT1, PLPP4, CORO2A, ATXN1, SLITRK6, PTCHD4, ANKS6, SNCB, FER1L5, MS4A10, KCNJ13, SS18, ENPP5, KLHL3, GJB4, ZIK1, PLAAT5, ZDHHC14, VPS13D, ERVH48-1, PAM, LRRTM3, ZNF211, KMT2C, CCDC187, ACAN, FRMPD2, BIRC6, GOLGA4, FIP1L1, UNC13B, CLOCK, CCDC149, PI3, SLC44A4, WDFY3, UMOD, UBE3A, CA5B, APOL1, IBA57, LIMCH1, EDA2R, NIM1K, DPYSL4, FZD8, PCDHGB2, ZFP90, CLSTN1, PVRIG, MYRIP, SPIN4, PPP1R12A, C10orf88, CNMD, TGM1, SALL3, TMPRSS11A, CAMSAP2, TFCP2L1, NAB1, SECISBP2L, FOXA3, ZNF605, PDZRN4, CPN2, DIO1, PDXP, ACADSB, PGPEP1L, ZSCAN1, CLCNKB, GDPD2, KCNC4, EPB41L4A, CBX7, STUM, NLK, NFIX, CASZ1, PRODH, ZFP28, IGSF3, ARL10, TTR, ASAP2, ZKSCAN1, PEG3, SLC22A7, DHFR2, GGTLC3, ITIH1, RNF208, CDYL2, ZNF550, ZNF75A, TREH, LCMT2, CELF4, SLC22A8, EFCAB7, SOBP, KIF1C, SP5, PCGF5, ZDHHC11B, TMPRSS6, SPTAN1, SLC13A2, ZFHX3, ARHGAP40, KLF4, KIDINS220, ASPNAT, PLEKHA4, DCAF10, CDC42BPG, CTSE, ZNF274, MMAA, NIPBL, TMEM8B, MOSMO, SLC47A2, BOD1L1, KIAA1217, TMEM125, CNTNAP5, ADCY6, HP, EHD3, BMAL1, ZNF518A, ZNF470, KIAA0232, HERC1, TFF2, SPMIP2, ANKRD45, ODAD3, CP, TMEM65, PADI3, MAP3K1, GALNT17, JCAD, PHACTR2, NCKIPSD, ACSM6, FLRT3, SVIP, GNG7, DYSF, CPN1, IGFN1, ZFYVE28, GPT2, FBXO40, SLC49A3, COX20, DSTYK, LMBRD2, KCNK9, CSTF2T, TMEM213, CLDN19, RBP4, ASIC2, STAG3, UBE2G2, IGIP, DIRAS3, CES2, C14orf180, BRINP2, MYH4, BRD10, NPAS4, ARMH3, ALPI, NHLRC2, PTER, TMEM174, ZNF671, VSTM2A, CLTCL1, ZNF222, ZNF846, PTPRA, PPP1R1A, ZNF587B, OGA, APOC3, RNF152, HERC2, VIL1, ARPIN, TET1, REEP2, IGFL1, PAX8, CLU, CRHBP, SOX8, MAB21L4, ZNF586, ZNF763, ANKRD34C, MACO1, SETD2, TDRD1, RCVRN, TMPRSS3, SLC38A5, MTX3, NEK1, KCTD2, ADAMTS15, ZNF135, ZC3H7B, ANKRD9, GRM4, DMBX1, XPNPEP2, IQSEC1, LHCGR, HAGHL, ANGPTL1, LARS1, BDKRB2, ZNF544, ALMS1, SLC45A4, CTSF, SWT1, DTX3, BAALC, FXYD4, KRT20, DUSP10, SEC14L6, PMEPA1, CALCA, RPTN, ATP8A1, HK1, MFSD6, TM6SF2, C3orf18, PGBD5, SLC22A13, AKTIP, AKAP9, SLC5A1, EYA2, RANBP6, ITIH3, ZNF547, FAM120C, SLC30A10, LCOR, GRIP2, ZMYND11, CHST3, PIGM, PLCL1, ZCCHC14, FANK1, FBXO2, GNB5, ZNF234, SLC30A9, SATB2, ZNF154, C2, TNNI1, KLK1, SCG3, ANXA8, LEFTY1, CNOT6, LRP2BP, SLC2A12, BSND, CHD6, FAM107B
Column: NIHMS1759641-supplement-Supplementary_Tables.xlsx-Supplementary_Table_3_Down_gene-SYMBOL
Caption: JHRCC12, such as the KRAS transcriptional signature and the PTEN-loss transcriptional signature (Fig. 1f, **Supplementary Table 1**)

Genes (98): SETD6, NELFE, SLC7A7, DDX27, WDR46, GPR19, HMGA1, RCC1, ARMCX2, DMBT1, PGAP2, WNK4, SRPX2, IL36R, POLD3, NUP85, AAMP, ENKUR, SSRP1, HNF4G, TONSL, TCP1, POLR2H, AHSA1, IRF7, SNRPA1, HMCES, SYBU, CDCA5, SKA3, FAM131A, MLX, TPK1, TXNRD1, BCL2A1, KRT18, PTPRO, PRSS12, ANK2, CLMP, TRIM16, DUSP12, TLCD1, UTP14A, GTF2H1, POP1, DDX39A, GPR27, DKC1, SLC8B1, GSR, EFCAB5, TRIM27, MID1IP1, PDCD2L, CD101, SLC7A11, CCT3, CCT2, PCGF1, CDC6, PHGDH, EPHA5, SLC9A9, APC2, FTL, INO80C, LOX, ESPL1, FANCG, GPC6, MAPK7, CIAO1, SRSF12, RPL22L1, OSGEP, YBX3, ACAT2, POLR1C, PROS1, CDC45, DCHS2, SMS, EIF2B4, EIF2B1, SLAMF8, GLA, ILF2, CCHCR1, MT2A, DLK2, CCL20, RFC5, NOP56, IL11, APEX2, LETM2, MCM7
Column: NIHMS1759641-supplement-Supplementary_Tables.xlsx-Supplementary_Table_4-TFPI
Caption: JHRCC12, such as the KRAS transcriptional signature and the PTEN-loss transcriptional signature (Fig. 1f, **Supplementary Table 1**)

Paper: PMC8885846
